Paper: PMC5141682
Source: Rummagene, which extracts columns of genes from supplementary tables. Genes are given as human symbols even where the study used another organism, and not in the table's order.

Column: v1.xml-Table_2-GENE_NEIGHBORHOOD
Genes (18): ATF7IP BAK1 DAZL DMRT1 HEATR3 HNF1B HPGDS KITLG MAD1L1 MCM3AP PITX1 PMF1 PRDM14 SPRY4 TERT TFDP2 UCK2 ZFPM1
